Paper: PMC8599617
Gene lists read by software from the paper's tables and supplementary files (Rummagene). Names were converted to human gene symbols, whatever the organism studied; row order is not kept.

Column: 41467_2021_26823_MOESM4_ESM.csv--Unnamed_1
Caption: and proliferation (Supplementary Fig. 2d). Both subunits of an sGC, guanylate cyclase soluble subunit alpha-**1**  Supplementary Data 1
Genes (201): BEND6, BCAT1, STAC, UPP1, LOC400499, BHLHE41, RETNLB, ADRA1A, PPP1R1A, EDA2R, LSP1, GUCY1A1, HIF3A, HS6ST3, DUOXA1, SPRR1A, ANTXR2, HS3ST4, HMX2, PSD2, CNGA3, FLNC, ST8SIA2, NLRP1, NSG2, ZNF114, KY, PCDH7, PIWIL1, NEUROD2, PDZRN4, KCNK17, ALS2CL, BMPR1B, DYNC1I1, CCN3, GDNF, CD8A, SLC30A3, KCNIP1, ZNF536, CADPS2, CD74, MUC12, C1QL2, MAP3K19, GALNT5, KLHDC8A, IL4R, GAS7, NPIPB15, PRDM8, SIM1, CHRNA9, GJB7, GNB3, TMEM235, SNAI2, AQP6, NTN4, UGT3A1, RARG, NLGN1, KANK1, CMTM5, ANO1, NEUROD4, CLCF1, ABCA8, SLC67A1, CHD5, SYNE4, FAM216B, VWA3A, HES2, NR3C2, PGR, FRMD1, VSNL1, EYS, ABCC8, NPC1L1, WDFY4, DOC2B, SPATA21, TAC3, LHX8, SCN9A, GFRA1, PTX3, SPON1, BEX2, GPRIN2, NEFH, ZACN, ABTB3, NGF, CASP1, FAM181B, TRABD2B, RNF207, MLIP, PTPRT, ABLIM3, LIPC, ABCC3, GPR4, IP6K3, CEP126, HRK, CA3, GABRE, SAMD5, BDKRB2, LGI4, DNAJC12, F13A1, DUOXA2, MASP1, TIMP1, TMEM74B, KCNK2, SCN1B, SAMD11, MAP3K15, PODN, ODAD2, ADCYAP1R1, KRT6B, GUCY1B1, CHRM2, NECAB2, PTPRZ1, NAALAD2, DUOX2, LMTK1, ARHGAP6, IGSF1, PGLYRP4, NOS1, SHD, SSTR3, ANGPT1, VSTM2A, HHEX, HPN, NR5A2, CD8B, OMG, UBXN10, TTC24, MGAM2, HMX3, CHL1, LSAMP, CHD9NB, COL24A1, PPP1R17, PRDM16, NCAN, SPTSSB, HAND1, TMPRSS11A, IGSF10, TSPAN18, TLX2, CCDC80, DMBX1, PLCH2, DLEC1, SLIT3, CDH7, CNTNAP5, SEPTIN5, GDA, CRTAM, NID2, GASK1A, HTR2C, APCDD1L, ARHGEF5, CORO6, DLK1, CX3CL1, RFX4, AGT, CUX2, MLXIPL, COX4I2, KIF12, AFP, IGF1, GDAP1L1, AVPR1B, INSYN2B, ASTN1, TFPI, NAA11, PRSS12, GRID2, PARP8

Column: 41467_2021_26823_MOESM4_ESM.csv--Unnamed_2
Caption: and proliferation (Supplementary Fig. 2d). Both subunits of an sGC, guanylate cyclase soluble subunit alpha-**1**  Supplementary Data 1
Genes (201): GDA, COX4I2, NEFH, HAND1, OMG, RETNLB, SCN9A, LHX8, PCDH7, NEUROD4, PODN, GALNT5, ADCYAP1R1, ST8SIA2, CD8A, SNAI2, ABCA8, PTX3, CX3CL1, PTPRZ1, F13A1, HMX3, RFX4, EDA2R, DMBX1, SIM1, ABCC3, CCN3, PTPRT, ANO1, PARP8, HIF3A, HTR2C, SPATA21, NR3C2, NGF, CASP1, TMPRSS11A, PGLYRP4, CHRM2, UBXN10, CMTM5, MAP3K15, CTAGE4, C1QL2, FRMD1, UPP1, CD74, HS3ST4, IL4R, NLRP1, HS6ST3, PIWIL1, GASK1A, PDZRN4, PLCH2, KRT6B, BEX2, NAA11, CEP126, NECAB2, DUOX2, IP6K3, PPP1R17, CHRNA9, CRTAM, ODAD2, SPON1, NAALAD2, CA3, TIMP1, PSD2, ALS2CL, NR5A2, VWA3A, SAMD11, CNGA3, CUX2, SPRR1A, HMX2, NOS1, CADPS2, VSTM2A, DNAJC12, DUOXA1, KY, SAMD5, MLXIPL, APCDD1L, KANK1, IGSF10, TLX2, LSP1, CDH7, CNTNAP5, TCEAL6, ANTXR2, BHLHE41, GDNF, GDAP1L1, CCDC80, DYNC1I1, GJB7, ABLIM3, ABCC8, KCNK17, FAM216B, MGAM2, SLC67A1, SYNE4, NCAN, SLIT3, GPR4, TAC3, GRID2, ARHGAP6, NLGN1, SLC30A3, DOC2B, IGSF1, BEND6, NEUROD2, BDKRB2, IGF1, GUCY1B1, TSPAN18, GNB3, BCAT1, NTN4, RARG, DLK1, DLEC1, PRSS12, KCNK2, CHL1, AVPR1B, NOX5, TRABD2B, CHD5, FAM181B, ZNF536, KIF12, CORO6, SHD, ZACN, DUOXA2, ABTB3, LIPC, MLIP, COL24A1, KCNIP1, ARHGEF5, SPTSSB, RNF207, NID2, CD8B, AQP6, LMTK1, FLNC, VSNL1, TMEM74B, GABRE, GPRIN2, GUCY1A1, HRK, TFPI, NSG2, UGT3A1, ZNF114, KLHDC8A, AFP, STAC, WDFY4, EYS, INSYN2B, GFRA1, MASP1, SSTR3, PPP1R1A, LSAMP, CLCF1, PRDM16, BMPR1B, AGT, PGR, ASTN1, SEPTIN5, HPN, HES2, HHEX, TMEM235, ANGPT1, MAP3K19, PRDM8, ADRA1A, NPIPB15, SCN1B, TTC24, NPC1L1, LGI4, MUC12

Column: 41467_2021_26823_MOESM4_ESM.csv--Unnamed_3
Caption: and proliferation (Supplementary Fig. 2d). Both subunits of an sGC, guanylate cyclase soluble subunit alpha-**1**  Supplementary Data 1
Genes (203): HHEX, MASP1, AGT, GDA, BEND6, TMEM74B, VSNL1, SAMD5, SSTR3, COL24A1, NPIPB15, CD8B, ARHGAP6, TIMP1, BHLHE41, CMTM5, HRK, NAA11, NEUROD2, ZACN, LSP1, NTN4, LIPC, NLRP1, SPON1, COX4I2, ANTXR2, NCAN, GAS7, EYS, ABCC8, CASP1, AFP, GDNF, MLIP, DYNC1I1, LSAMP, BDKRB2, CNTNAP5, OMG, AVPR1B, AQP6, PGR, F13A1, CEP126, FRMD1, PPP1R17, HS6ST3, GJB7, TTC24, SYNE4, TFPI, TMEM235, RARG, PARP8, PPP1R1A, SCN1B, PRSS12, SEPTIN5, NID2, BMPR1B, PCDH7, ANO1, DUOX2, FAM216B, IGSF1, KLHDC8A, NR3C2, EDA2R, GNB3, PODN, ADRA1A, PTPRT, CADPS2, NEFH, FLNC, HPN, HES2, DOC2B, GRID2, GFRA1, PSD2, CNGA3, CLCF1, DUOXA2, SPATA21, CORO6, SHD, NECAB2, DUOXA1, SPRR1A, HS3ST4, BEX2, PLCH2, KANK1, MLXIPL, NGF, ALS2CL, STAC, GABRE, NR5A2, CRTAM, ABTB3, NSG2, SNAI2, ARHGEF5, ADCYAP1R1, APCDD1L, DMBX1, CD8A, TSPAN18, ST8SIA2, SAMD11, KCNK2, HIF3A, HMX3, LOC400499, CHL1, CCDC80, ODAD2, GASK1A, ABLIM3, CD74, PTX3, SLC30A3, NPC1L1, KCNK17, KRT6B, GUCY1B1, ZNF114, MAP3K19, GDAP1L1, PTPRZ1, NEUROD4, IP6K3, CHD5, ABCC3, MUC12, ASTN1, LGI4, RFX4, CHRM2, CA3, TAC3, UPP1, MAP3K15, HTR2C, INSYN2B, IGSF10, PDZRN4, MGAM2, TCEAL6, ZNF536, LMTK1, TMPRSS11A, GPRIN2, DLEC1, CUX2, FAM181B, WDFY4, CX3CL1, UGT3A1, SLIT3, RETNLB, CHRNA9, NAALAD2, C1QL2, PGLYRP4, GALNT5, IL4R, GUCY1A1, PRDM8, UBXN10, CDH7, DLK1, KCNIP1, VSTM2A, NOX5, BCAT1, SPTSSB, DNAJC12, VWA3A, TRABD2B, RNF207, SCN9A, KIF12, SIM1, TLX2, CCN3, HMX2, NOS1, PRDM16, IGF1, GPR4, ABCA8, LHX8, NLGN1, CTAGE4, PIWIL1, HAND1, SLC67A1, ANGPT1, KY
